Gene lists read by software from the paper's tables and supplementary files (Rummagene). Names were converted to human gene symbols, whatever the organism studied; row order is not kept.

Genes (9): CXCL8 CCL3 IL10 IL1B GAPDH IL6 CCL2 TNF CXCL1
Column: jmb-34-12-2439.nxml-Table_1-Gene

Paper: PMC11729694
